Paper: PMC9501080
Gene lists read by software from the paper's tables and supplementary files (Rummagene). Names were converted to human gene symbols, whatever the organism studied; row order is not kept.

Column: ijms-23-10494.nxml--Cancer_Type
Caption: cancer types; we summarize the function of pyroptosis in the main cancer types in **Table 2**  The effect of pyroptosis on cancer in the main cancer typesNSCLCNLRP3GSDMDGSDMEHCCCRCCaspase-3NLRP1AIM2GSDMCGCGSDMB, GSBMC
Genes (8): AIM2 GC NLRP3 NLRP1 GSDMC GSDME HYCC1 GSDMD
